Gene lists read by software from the paper's tables and supplementary files (Rummagene). Names were converted to human gene symbols, whatever the organism studied; row order is not kept.

Genes (20): CITED2, CTNNB1, GLI1, KLF6, LDB1, LMO2, MYC, MYCN, NFE2L2, NFKBIA, PPARGC1A, RUNX1, SOX2, STAT3, STAT6, TP53, TP63, TP73, TRIM24, YAP1
Column: 42255_2025_1390_MOESM11_ESM.xlsx-Fig_4-TF_networks_upregulated_by_IL-1ɑ_vs_vehicle

Genes (10): CITED2, EP300, EPAS1, FOXO1, FOXO3, GLI1, HTT, NKX2-3, STAT3, STAT6
Column: 42255_2025_1390_MOESM11_ESM.xlsx-Fig_4-Name

Genes (10): ARID1A, CITED2, EP300, FOXO1, FOXO3, RB1, SIRT1, SMAD4, STAT6, TCF7
Column: 42255_2025_1390_MOESM11_ESM.xlsx-Fig_4-Name_1

Genes (9): NFKB1, NFKB2, NFKBIA, NFKBIB, NFKBIE, NFKBIZ, REL, RELA, RELB
Column: 42255_2025_1390_MOESM22_ESM.xlsx-Ext_Fig_6-Name

Genes (10): ATF4, CREB1, FOS, HIF1A, HNF4A, KLF6, MYC, NFE2L2, NUPR1, TP53
Column: 42255_2025_1390_MOESM22_ESM.xlsx-Ext_Fig_6-Name_1

Genes (10): FOS, HIF1A, HMG20A, JUN, KLF6, NFKBIA, SMAD3, STAT1, STAT3, TP53
Column: 42255_2025_1390_MOESM22_ESM.xlsx-Ext_Fig_6-Name_2

Genes (10): AIP, CDKN2A, CTNNB1, FOXO3, IKZF1, LMO2, SMAD4, SOX2, TEAD4, WT1
Column: 42255_2025_1390_MOESM22_ESM.xlsx-Ext_Fig_6-Name_3

Genes (10): ATF4, CREB1, CREBBP, FOS, JUN, KLF6, MYC, NUPR1, STAT3, TP53
Column: 42255_2025_1390_MOESM22_ESM.xlsx-Ext_Fig_6-Name_4

Genes (10): C1QBP, FOSL1, FOXO3, IRF2BP2, LEF1, NCOA2, NFATC2, RB1, STAT1, TCF7
Column: 42255_2025_1390_MOESM22_ESM.xlsx-Ext_Fig_6-Name_5

Genes (10): CREB1, EGR1, FOS, JUN, KLF6, NFE2L2, NFKB1, PDX1, STAT3, TP53
Column: 42255_2025_1390_MOESM22_ESM.xlsx-Ext_Fig_6-Name_6

Paper: PMC12616538
